Paper: PMC10133010
Source: Rummagene, which extracts columns of genes from supplementary tables. Genes are given as human symbols even where the study used another organism, and not in the table's order.

Column: v1.xml-Table_4-Unnamed_0
Genes (14): RORA PEX2 E2F2 AP2M1 OXA1L CCNH AP2S1 STXBP1 AKT1 CDK6 AP2A1 BCL2L1 AP2B1 POLR2E
